Paper: PMC9712214
Gene lists read by software from the paper's tables and supplementary files (Rummagene). Names were converted to human gene symbols, whatever the organism studied; row order is not kept.

Column: Table_3.XLSX-Supplemental_Table_3-Unnamed_3
Caption: 427 discriminatory proteins, 251 that distinguished BKV from CTR in exosomes (Figure 4A and **Supplementary Table 3**)  Click here for additional data file
Genes (431): A2M, ABCB1, ABCB11, ACE, ACO1, ACP2, ACP3, ACSL4, ACTN1, ACTR3, ADH1C, AGT, AHNAK, AKR1B1, AKR1C3, AKR7A3, ALB, ALDH3B1, ANO6, ANXA5, ANXA7, ANXA9, AOC1, AP2A1, APOA1, APOC1, APOL1, ARF6, ARHGDIA, ARL3, ARPC1A, ARPC4, ARPC5, ARRB1, ARRDC1, ART3, ATP5F1B, ATP6AP2, ATP6V0A4, ATP6V1A, ATP6V1B1, ATP6V1C1, ATP6V1D, ATP6V1E1, ATP6V1H, ATP8B1, ATRN, AXL, B2M, BAIAP2, BAIAP2L1, BANF1, BBOX1, BCAM, BGN, BLMH, BPI, BPIFB2, BPNT1, BROX, BST2, C11orf52, C16orf89, C1orf116, C2, C3, C4A, C4B, C4BPA, C5, C7, C8A, C8B, C8G, C9, CA2, CAB39, CAB39L, CAP1, CAPG, CAPN7, CAPZA2, CAPZB, CAT, CATSPERT, CC2D1A, CCDC160, CCM2, CCT5, CD2AP, CDH15, CDHR2, CEACAM7, CEL, CFB, CFH, CHI3L1, CHMP1B, CHMP2A, CHMP2B, CHMP4A, CHMP5, CHMP6, CILP2, CKB, CLEC14A, CLIC1, CLIC6, CMPK1, CNP, CNTFR, CORO1A, CPB2, CPM, CPNE5, CPNE8, CR1, CRACR2A, CRB2, CREG1, CRK, CRYL1, CRYM, CRYZ, CSNK1G3, CSPG4, CST3, CTDSP1, CTNNA1, CTSH, CTSL, CYBRD1, CYRIB, CYSTM1, DBI, DCXR, DDAH1, DDR1, DNAJA1, DNAJC5, DNASE2, DOP1B, DPP4, DPPA3, EEF1G, EEF2, EFR3A, EHD4, EIF6, ENDOD1, ENPP2, EPHB4, EPS8, EPS8L2, ESRRB, ETV7, EZR, F12, F2, F7, FABP1, FCGBP, FGL2, FKBP1A, FLG2, FLNB, FLOT2, FNBP1L, FREM2, FRK, GAS6, GBA1, GCA, GGH, GIPC1, GLA, GLIPR2, GLTP, GMFB, GNA11, GNA13, GNAI1, GNAI2, GNAI3, GNAQ, GNAS, GNB1, GNB2, GNG12, GPC3, GPRC5A, GPRC5B, GPRC5C, GRB2, GRB7, GRHPR, GSR, GUSB, GYG1, H2AC20, H3C15, HEBP1, HEBP2, HEXB, HGD, HIP1R, HMCN1, HRG, HSP90AB1, IDH1, IFT25, INPP5A, IQGAP1, IST1, ITCH, ITIH1, ITIH2, JUP, KCTD3, KIF12, KL, KRAS, LAMA1, LARP1, LBP, LCN2, LCP1, LDHA, LGALS3, LGALS9, LMOD3, LTF, LYN, MACF1, MAL, MAN2A1, MAPK1, MARCKS, MB, MED11, MELTF, MFAP4, MGRN1, MMP8, MMP9, MPO, MTHFD1, MUC1, MVB12A, MVB12B, MYH15, MYO1B, MYO1C, MYO1D, MYO6, MYOF, NAGLU, NAMPT, NCKAP1, NCSTN, NDUFB10, NHERF1, NID2, NME2, NPHS2, NSF, NT5C, NUCB1, NUDT1, OGN, OLA1, PACSIN2, PACSIN3, PAFAH1B2, PALS1, PARK7, PATJ, PCBP1, PCDH1, PCYOX1, PDCD10, PDCD6IP, PDE4DIP, PDXK, PEBP1, PEF1, PERP, PFKL, PGD, PHGDH, PHPT1, PIP, PKD2, PLA2R1, PLD3, PLOD3, PLS1, PLTP, PNPO, PODXL, PON1, PPA1, PPIA, PPT2, PRKAR2A, PROM2, PRSS8, PRTN3, PSAP, PSMB2, PTGR2, PYGB, PYGL, RAB10, RAB11FIP1, RAB11FIP2, RAB14, RAB21, RAB35, RAB5C, RAB8A, RAB8B, RAC1, RALA, RALB, RAPGEF3, RBP4, RDX, RHCG, RHOF, RHOG, RNF220, RRAS2, S100A12, S100A13, SAA4, SAMM50, SCIN, SDCBP, SERINC1, SERPINA1, SERPINA5, SERPINB1, SERPIND1, SERPINF1, SERPINF2, SFN, SH2D4A, SH3BP4, SH3YL1, SLC12A1, SLC1A1, SLC26A4, SLC2A5, SLC31A1, SLC35F6, SLC36A2, SLC44A2, SLK, SMPDL3B, SNAP23, SNF8, SNTB2, SOD1, SORD, SPAG1, SPP1, SRC, STAMBP, STK10, STK24, STK32B, STRADB, STX3, STXBP2, SYPL1, TAGLN2, TAOK1, TAOK3, TBC1D10A, TBC1D3I, TCN2, THY1, TKFC, TKT, TMC4, TMEM256, TMPRSS2, TOLLIP, TOM1L1, TPI1, TPT1, TSN, TSPAN1, TSPAN3, TSTD1, TTR, TWF1, UBE2N, UEVLD, ULK3, UPK1A, UPK2, UPK3A, UPK3B, VAV3, VCL, VDAC1, VDAC2, VILL, VPS25, VPS28, VPS35, VPS36, VPS37B, VPS37D, VPS39, VPS4A, VPS9D1, VTA1, VWA1, WARS1, WASF2, WDR1, WNK1, XPNPEP2, YES1, YWHAE, YWHAG, ZDHHC1, ZG16B

Column: Table_1.XLSX-Supplemental_Table_1-Unnamed_2
Caption: We identified 1699 proteins in total (**Supplementary Table 1**)  Click here for additional data file
Genes (1534): A1BG, A2M, A2ML1, AARS1, AATF, ABCB1, ABCB11, ABCB6, ABCC2, ABHD14A, ABHD14B, ABHD17B, ABO, ABRACL, ACAT1, ACE, ACE2, ACLY, ACO1, ACP2, ACP3, ACSL4, ACTA1, ACTN1, ACTN4, ACTR1A, ACTR2, ACTR3, ACY1, ADAM29, ADAMTS1, ADCY3, ADD1, ADH1B, ADH1C, ADH5, ADH6, ADIPOQ, ADIRF, ADSS2, AFG3L2, AFM, AGRN, AGT, AHCY, AHNAK, AHSA1, AHSG, AK2, AKR1A1, AKR1B1, AKR1C3, AKR7A3, ALAD, ALB, ALDH1A1, ALDH1L1, ALDH3B1, ALDH4A1, ALDH7A1, ALDOA, ALDOB, ALDOC, ALOX5AP, AMBP, AMN, AMY1A, AMY2A, AMY2B, ANAPC10, ANGPTL2, ANGPTL3, ANGPTL6, ANKFY1, ANKRD26, ANO6, ANO7, ANPEP, ANTXR1, ANXA1, ANXA11, ANXA13, ANXA3, ANXA4, ANXA5, ANXA6, ANXA7, ANXA9, AOC1, AOX1, AP1B1, AP2A1, AP2A2, AP2B1, APCS, APEH, APEX1, APMAP, APOA1, APOA2, APOA4, APOB, APOC1, APOC2, APOC3, APOC4, APOD, APOE, APOF, APOH, APOL1, APOM, APPL1, APPL2, APRT, AQP1, AQP2, ARF6, ARG1, ARHGAP1, ARHGDIA, ARHGDIB, ARHGEF10L, ARL13B, ARL15, ARL3, ARL6, ARMC9, ARPC1A, ARPC1B, ARPC2, ARPC3, ARPC4, ARPC5, ARPC5L, ARRB1, ARRDC1, ARSA, ARSB, ARSF, ART3, ASAH1, ASL, ASPRV1, ASS1, ATIC, ATP11A, ATP12A, ATP1A1, ATP1B1, ATP5F1A, ATP5F1B, ATP6AP2, ATP6V0A1, ATP6V0A4, ATP6V0C, ATP6V0D1, ATP6V0D2, ATP6V1A, ATP6V1B1, ATP6V1B2, ATP6V1C1, ATP6V1C2, ATP6V1D, ATP6V1E1, ATP6V1F, ATP6V1G3, ATP6V1H, ATP8B1, ATP9A, ATRN, AXL, AZGP1, AZU1, B2M, B3GNT2, B4GALT1, B4GAT1, BAIAP2, BAIAP2L1, BANF1, BASP1, BBOX1, BCAM, BDH2, BGN, BHMT, BID, BIN1, BKGD, BLMH, BLVRA, BLVRB, BPGM, BPI, BPIFA1, BPIFB1, BPIFB2, BPNT1, BROX, BSG, BST1, BST2, BTD, C11orf52, C16orf46, C16orf89, C1QA, C1QB, C1QC, C1R, C1RL, C1S, C1orf116, C2, C3, C4A, C4B, C4BPA, C5, C6, C7, C8A, C8B, C8G, C9, CA1, CA12, CA2, CA3, CA4, CAB39, CAB39L, CACNA2D1, CACNA2D2, CALB1, CALML5, CALR, CAMP, CAND1, CANX, CAP1, CAPG, CAPN1, CAPN2, CAPN5, CAPN7, CAPNS1, CAPZA1, CAPZA2, CAPZB, CARMIL1, CASP14, CAT, CATSPERT, CBR1, CBR3, CC2D1A, CCDC142, CCDC149, CCDC160, CCM2, CCNY, CCT2, CCT4, CCT5, CD14, CD2AP, CD53, CD63, CD81, CD82, CD84, CD9, CDC42, CDC42BPB, CDH1, CDH11, CDH13, CDH15, CDH16, CDH3, CDHR2, CDHR5, CEACAM1, CEACAM5, CEACAM6, CEACAM7, CEACAM8, CEL, CENPE, CENPF, CEP290, CETP, CFAP20, CFAP91, CFB, CFD, CFH, CFI, CFL1, CHD9, CHI3L1, CHIT1, CHMP1B, CHMP2A, CHMP2B, CHMP3, CHMP4A, CHMP4B, CHMP4C, CHMP5, CHMP6, CIB1, CILP, CILP2, CIZ1, CKB, CLCA1, CLCA4, CLDN10, CLEC14A, CLEC3B, CLIC1, CLIC3, CLIC4, CLIC5, CLIC6, CLRN3, CLTC, CLTRN, CLU, CMBL, CMPK1, CNDP1, CNDP2, CNN2, CNN3, CNP, CNTFR, CNTN1, CNTRL, COG4, COL14A1, COL15A1, COL18A1, COL1A2, COL4A2, COL6A1, COL6A2, COL6A3, COMMD1, COMT, CORO1A, CORO1B, COTL1, CP, CPA1, CPA4, CPB2, CPE, CPM, CPN1, CPN2, CPNE1, CPNE3, CPNE5, CPNE8, CPPED1, CPQ, CPVL, CR1, CRACR2A, CRB2, CRB3, CREG1, CRHBP, CRIP2, CRISP1, CRISP3, CRISPLD1, CRK, CRNN, CRP, CRTAC1, CRYAB, CRYL1, CRYM, CRYZ, CSF1, CSF2RA, CSNK1G3, CSPG4, CSRP1, CST3, CST6, CSTA, CSTB, CTDSP1, CTF1, CTNNA1, CTSA, CTSB, CTSC, CTSD, CTSG, CTSH, CTSL, CTSZ, CTTN, CTTNBP2NL, CUBN, CUL3, CUTA, CYBB, CYBRD1, CYRIB, CYS1, CYSTM1, DAG1, DBI, DBNL, DCPS, DCXR, DDAH1, DDAH2, DDB1, DDC, DDR1, DDR2, DDX1, DDX3X, DENND2D, DENND5A, DET1, DIAPH1, DIAPH2, DIP2B, DMBT1, DMD, DNAH3, DNAH7, DNAJA1, DNAJA2, DNAJC11, DNAJC5, DNASE1, DNASE1L1, DNASE2, DNPH1, DOP1B, DPEP1, DPP3, DPP4, DPP7, DPPA3, DPYS, DSC1, DSC2, DSG1, DSP, DSTN, DUOX2, DUOXA2, DUSP14, DYNC1H1, ECM1, ECPAS, EEF1G, EEF2, EEIG1, EFEMP1, EFEMP2, EFR3A, EGF, EHD1, EHD2, EHD4, EHHADH, EIF3K, EIF5A, EIF6, ELANE, EMILIN1, EML2, ENDOD1, ENO1, ENOPH1, ENPEP, ENPP2, ENPP6, ENTPD6, EPHA1, EPHB4, EPHB6, EPHX2, EPPK1, EPS8, EPS8L1, EPS8L2, ERAP2, ERN1, ERO1A, ESAM, ESD, ESRRB, ETV7, EVPL, EXOC3L4, EZR, F11, F12, F13A1, F2, F5, F7, F9, FABP1, FABP4, FABP7, FAH, FAM151A, FAM171A1, FAM3C, FASN, FAT4, FBLN1, FBLN5, FBN2, FBP1, FCAR, FCGBP, FCGR2A, FCN1, FCN2, FCN3, FERMT3, FETUB, FGA, FGB, FGG, FGL2, FIBIN, FKBP1A, FLG, FLG2, FLNA, FLNB, FLOT1, FLOT2, FLRT2, FN1, FNBP1L, FREM2, FRK, FTCD, FTH1, FTL, FUCA1, FUCA2, FXYD2, G6PD, GAA, GABBR1, GALC, GALE, GALM, GALNS, GALNT18, GAMT, GANAB, GAPDH, GAPDHS, GAPVD1, GAS6, GBA1, GC, GCA, GCN1, GDF15, GDI1, GDI2, GDPD3, GFM2, GGACT, GGH, GGT6, GHITM, GIGYF2, GIPC1, GIPC2, GLA, GLB1, GLIPR2, GLMP, GLO1, GLOD4, GLRX, GLTP, GLTPD2, GLUL, GM2A, GMFB, GMPR, GNA11, GNA13, GNA15, GNAI1, GNAI2, GNAI3, GNAQ, GNAS, GNB1, GNB2, GNG12, GNG7, GNPDA1, GNS, GOLGA2, GOT1, GP1BA, GP2, GP5, GPAM, GPC1, GPC3, GPC4, GPD1, GPD1L, GPI, GPLD1, GPNMB, GPRC5A, GPRC5B, GPRC5C, GPX3, GPX4, GRB2, GRB7, GRHPR, GRINA, GSN, GSR, GSS, GSTA1, GSTA2, GSTM2, GSTM3, GSTO1, GSTP1, GSTT1, GUCA2B, GUSB, GYG1, H2AC1, H2AC14, H2AC20, H2BC13, H2BC26, H3C15, H4C1, HBA1, HBB, HBD, HEBP1, HEBP2, HEXA, HEXB, HGD, HGFAC, HGS, HINT1, HIP1R, HK3, HLA-B, HLA-C, HLA-DMA, HLA-DRA, HLA-DRB1, HMCN1, HNRNPA2B1, HNRNPK, HNRNPU, HP, HPD, HPGD, HPR, HPX, HRG, HRNR, HS6ST2, HSF2, HSP90AA1, HSP90AB1, HSPA12A, HSPA2, HSPA5, HSPA8, HSPB1, HSPD1, HSPG2, HYAL1, ICE2, IDH1, IDUA, IFITM2, IFT20, IFT25, IGFALS, IGFBP2, IGFBP7, IGL, IGLL1, IL1RN, IL6ST, ILF2, IMPA1, INPP5A, INTS2, IQGAP1, IQGAP2, ISLR, IST1, ISY1, ITCH, ITGAM, ITGAV, ITGB1, ITGB2, ITGB3, ITGB5, ITIH1, ITIH2, ITIH3, ITIH4, ITLN1, ITM2B, ITM2C, ITPA, IVL, JCHAIN, JUP, KCNJ16, KCP, KCTD12, KCTD3, KDELR2, KHK, KIAA0040, KIF12, KIF5B, KL, KLF12, KLK2, KLK3, KLRC4, KNG1, KPNB1, KRAS, KRIT1, KRT1, KRT10, KRT13, KRT14, KRT16, KRT17, KRT18, KRT19, KRT2, KRT31, KRT32, KRT33B, KRT36, KRT38, KRT4, KRT5, KRT6A, KRT6C, KRT77, KRT78, KRT8, KRT80, KRT82, KRT85, KRT9, LAMA1, LAMA5, LAMB2, LAMP1, LAMP2, LAMTOR1, LAMTOR4, LARP1, LBP, LCAT, LCN2, LCP1, LDHA, LDHB, LGALS1, LGALS3, LGALS3BP, LGALS7, LGALS9, LGMN, LHPP, LILRA5, LILRB4, LLGL2, LMAN2, LMBRD1, LMOD3, LNPEP, LOC102724971, LPA, LRG1, LRP2, LRRC15, LRRK2, LRSAM1, LSM12, LTA4H, LTF, LUM, LYN, LYPLA1, LYPLA2, LYZ, MACF1, MAL, MALL, MAN1A1, MAN1B1, MAN1C1, MAN2A1, MAN2B1, MAN2B2, MANBA, MAP2K1, MAP2K2, MAPK1, MAPK1IP1L, MAPRE2, MARCKS, MASP2, MB, MCAM, MCEMP1, MCM10, MCM9, MDH1, MED11, MEGF8, MELTF, MFAP4, MFGE8, MGAM, MGAT1, MGAT5, MGLL, MGRN1, MIF, MINK1, MIOX, MITD1, MLEC, MME, MMP2, MMP7, MMP8, MMP9, MMRN1, MMRN2, MOG, MPDZ, MPO, MPST, MSN, MSRA, MTAP, MTHFD1, MUC1, MUC13, MUC4, MUC5AC, MUC5B, MUC6, MVB12A, MVB12B, MVP, MXRA8, MYBPC2, MYDGF, MYH15, MYH6, MYH7B, MYH9, MYL6, MYO1B, MYO1C, MYO1D, MYO6, MYOC, MYOF, NAAA, NAGA, NAGK, NAGLU, NAMPT, NAPRT, NAPSA, NAXE, NCCRP1, NCF4, NCKAP1, NCSTN, NDRG1, NDRG2, NDUFB10, NDUFS8, NECTIN2, NECTIN4, NEDD4L, NEK3, NEU1, NF2, NFATC2, NGEF, NHERF1, NHERF2, NHLRC3, NIBAN1, NIBAN2, NID1, NID2, NME2, NOS2, NPDC1, NPEPPS, NPHS1, NPHS2, NPM1, NQO2, NSF, NT5C, NT5C2, NT5E, NUAK2, NUCB1, NUDT1, NUDT16, NUP188, NUTF2, OAF, OGFOD3, OGN, OLA1, OLFM2, OLFM4, OMD, OR51B6, ORM1, ORM2, OSCAR, OSTF1, OXSR1, P4HB, PACSIN2, PACSIN3, PAEP, PAFAH1B2, PAK4, PALS1, PAM, PAPPA2, PARD6B, PARK7, PARVB, PARVG, PATJ, PBLD, PCBD1, PCBP1, PCDH1, PCDH12, PCDHGC3, PCMT1, PCNX4, PCOLCE, PCYOX1, PDCD10, PDCD6, PDCD6IP, PDE4DIP, PDE8B, PDE9A, PDXK, PDZK1IP1, PEA15, PEBP1, PEBP4, PEF1, PEPD, PERP, PFKL, PFN1, PGAM1, PGAP6, PGC, PGD, PGK1, PGLS, PGLYRP1, PGLYRP2, PGM1, PGM2, PGM3, PGPEP1, PHGDH, PHPT1, PICALM, PIGR, PILRA, PIN1, PIP, PIP4K2C, PKD2, PKLR, PKM, PKP1, PLA2G15, PLA2G7, PLA2R1, PLAA, PLAU, PLBD2, PLCD1, PLCG2, PLD3, PLEK, PLEKHB2, PLG, PLIN3, PLLP, PLOD3, PLPP1, PLS1, PLS3, PLSCR1, PLSCR4, PLTP, PLXNB2, PMVK, PNP, PNPLA1, PNPO, PODXL, POLR2A, POLR2E, PON1, POSTN, PPA1, PPA2, PPIA, PPIB, PPIC, PPL, PPP1R16A, PPP1R7, PPP2R1A, PPT1, PPT2, PRCP, PRDX1, PRDX2, PRDX3, PRDX5, PRDX6, PREP, PRG4, PRH1, PRKAG1, PRKAR2A, PRKCA, PRKCZ, PRNP, PROCR, PROM1, PROM2, PROS1, PROZ, PRR19, PRSS8, PRTN3, PRXL2B, PSAP, PSKH1, PSMA1, PSMA2, PSMA4, PSMA5, PSMA6, PSMB1, PSMB2, PSMB3, PSMB4, PSMB6, PSMB8, PSMC1, PSMD1, PSMD14, PSMD7, PSME1, PSME2, PTER, PTGDS, PTGR1, PTGR2, PTPA, PTPN13, PTPN23, PTPN6, PTPRC, PTPRG, PTPRJ, PTPRO, PTPRS, PTX3, PUDP, PYGB, PYGL, PZP, QPCT, QPRT, QSOX1, RAB10, RAB11FIP1, RAB11FIP2, RAB14, RAB17, RAB21, RAB27A, RAB27B, RAB34, RAB35, RAB3A, RAB3B, RAB3D, RAB5B, RAB5C, RAB7A, RAB8A, RAB8B, RAC1, RALA, RALB, RAP2B, RAP2C, RAPGEF3, RARRES1, RARRES2, RBM46, RBP4, RBP5, RDX, RELN, RENBP, RETN, RFTN1, RHBDL2, RHCG, RHOF, RHOG, RIDA, RIPOR1, RNASE3, RNASE4, RNASET2, RNF13, RNF220, RNPEP, ROBO4, RPS15A, RRAS, RRAS2, RSU1, RTN4, RTN4R, RTN4RL2, RXRA, S100A1, S100A11, S100A12, S100A13, S100A14, S100A16, S100A6, S100A7, S100A7A, S100A8, S100A9, S100P, S100Z, SAA1, SAA2, SAA4, SACK1F, SAMM50, SBDS, SCAMP2, SCAPER, SCARB2, SCGB1A1, SCIN, SCPEP1, SDCBP, SDCBP2, SDF4, SEC24D, SECTM1, SELENBP1, SELENOP, SEMG1, SEMG2, SEPTIN7, SEPTIN9, SERINC1, SERINC2, SERPINA1, SERPINA10, SERPINA3, SERPINA4, SERPINA5, SERPINA6, SERPINA7, SERPINB1, SERPINB10, SERPINB12, SERPINB13, SERPINB2, SERPINB3, SERPINB4, SERPINB5, SERPINB6, SERPINC1, SERPIND1, SERPINF1, SERPINF2, SERPING1, SERPINI1, SFN, SGSH, SH2D4A, SH3BGRL, SH3BGRL3, SH3BP4, SH3GL1, SH3TC2, SH3YL1, SHBG, SHMT1, SI, SIAE, SIPA1L1, SLC12A1, SLC12A3, SLC13A2, SLC13A3, SLC15A1, SLC15A2, SLC16A1, SLC16A4, SLC17A3, SLC17A5, SLC1A1, SLC1A5, SLC22A11, SLC22A12, SLC22A13, SLC22A2, SLC22A6, SLC22A7, SLC22A8, SLC23A1, SLC25A3, SLC26A1, SLC26A2, SLC26A4, SLC28A1, SLC2A5, SLC31A1, SLC34A1, SLC34A2, SLC35D3, SLC35F6, SLC36A2, SLC3A1, SLC3A2, SLC44A1, SLC44A2, SLC44A4, SLC47A1, SLC4A1, SLC4A4, SLC5A1, SLC5A10, SLC5A12, SLC5A2, SLC5A8, SLC5A9, SLC6A14, SLC6A19, SLC7A8, SLC9A3, SLITRK1, SLITRK4, SLK, SMAD1, SMAD5, SMC3, SMIM22, SMIM24, SMO, SMPD1, SMPDL3B, SMURF1, SNAP23, SNCG, SNF8, SNTB2, SNX18, SNX33, SOD1, SOD2, SOD3, SORD, SORL1, SPAG1, SPAG17, SPAG9, SPARCL1, SPAST, SPATA18, SPNS1, SPON2, SPP1, SPR, SPRR3, SRC, SRGAP3, SRI, SSTR5, ST3GAL1, ST6GAL1, STAMBP, STAP1, STAT1, STEAP4, STK10, STK11, STK24, STK32B, STOM, STPG1, STRADB, STX2, STX3, STX7, STXBP2, STXBP4, SUCLG1, SUCNR1, SULF2, SULT2B1, SUSD2, SVEP1, SYNE2, SYPL1, SYTL2, TAGLN, TAGLN2, TALDO1, TAOK1, TAOK3, TBC1D10A, TBC1D15, TBC1D31, TBC1D3I, TC2N, TCN2, TENM4, TEX15, TF, TFRC, TGFBI, TGFBR3, TGM3, TGM4, THBD, THBS1, THBS4, THY1, TKFC, TKT, TLN1, TLR3, TLX3, TM7SF3, TMBIM1, TMC4, TMC5, TMEM132C, TMEM176B, TMEM192, TMEM256, TMEM52B, TMF1, TMPRSS11D, TMPRSS2, TNFAIP2, TNXB, TOLLIP, TOM1, TOM1L1, TOM1L2, TOMM40, TP53I3, TPI1, TPP1, TPT1, TREH, TRHDE, TRIM14, TRIM47, TRIP10, TSG101, TSKU, TSN, TSPAN1, TSPAN14, TSPAN3, TSPAN4, TSPAN6, TSTD1, TTC38, TTN, TTR, TTYH3, TUBA4A, TUBB1, TUBB6, TUBE1, TUFM, TWF1, TXN, TYMP, UBA1, UBE2L3, UBE2L6, UBE2N, UBE2W, UBL3, UBXN6, UEVLD, UGDH, UGGT1, UGGT2, UGP2, ULK3, UMOD, UPK1A, UPK1B, UPK2, UPK3A, UPK3B, UROD, USP14, USP15, USP5, VAMP8, VASN, VAT1, VAV3, VCAM1, VCL, VCP, VDAC1, VDAC2, VDAC3, VIL1, VILL, VIM, VMO1, VNN1, VNN2, VPS25, VPS28, VPS35, VPS36, VPS37B, VPS37C, VPS37D, VPS39, VPS4A, VPS4B, VPS9D1, VTA1, VTCN1, VTN, VWA1, VWF, WARS1, WASF2, WASHC5, WASL, WDR1, WNK1, XPNPEP2, XTBD1, YES1, YWHAB, YWHAE, YWHAG, YWHAH, YWHAQ, YWHAZ, ZC3HAV1, ZDHHC1, ZFHX4, ZFYVE19, ZG16B, ZNF185, ZNF292, ZSCAN32
